Gene lists read by software from the paper's tables and supplementary files (Rummagene). Names were converted to human gene symbols, whatever the organism studied; row order is not kept.

Genes (26): CACYBP, CCL20, CCL7, CD40LG, CEBPB, HLA-A, IFIH1, IFNG, IL10, IL1B, IL6, IRF2, IRF9, MET, MMP9, NFKB1, PML, S1PR1, SHB, SOCS1, TIMP1, TLR7, TNF, TRAF3, TYK2, VEGFA
Column: jcm-09-01814.nxml--Gene_Symbol
Caption: been previously associated to intellectual disability, depression, myopathy, Sjogren’s syndrome and chronic fatigue syndrome (**Table 3**)  Module associated genes and main disorders to which they can be associatedSOCS1ASB6LMO7UBE2HTNFSF11TNFRSF1BCCL3GNG5S1PR1IL10THBS1TRAF3KIF2ACCL7RCC2BORACEP97NHLRC2HSPA5CDKN1ABCL2L11PPP2R2AGRIA1ZEB1BET1CWC22CLP1SEC23IPCSTF1PPIL1TFRCEXOSC10FASCCNHWASLCTSBGNA13SURF4HBEGFMEIS1SDC2RPS3CEBPBDDIT3CTPS1CRY2

Genes (46): ASB6, BCL2L11, BET1, BORA, CCL3, CCL7, CCNH, CDKN1A, CEBPB, CEP97, CLP1, CRY2, CSTF1, CTPS1, CTSB, CWC22, DDIT3, EXOSC10, FAS, GNA13, GNG5, GRIA1, HBEGF, HSPA5, IL10, KIF2A, LMO7, MEIS1, NHLRC2, PPIL1, PPP2R2A, RCC2, RPS3, S1PR1, SDC2, SEC23IP, SOCS1, SURF4, TFRC, THBS1, TNFRSF1B, TNFSF11, TRAF3, UBE2H, WASL, ZEB1
Column: jcm-09-01814.nxml--Module_Associated_Gene

Paper: PMC7356177
